Paper: PMC7310562 (part 2 of 6)
Source: Rummagene, which extracts columns of genes from supplementary tables. Genes are given as human symbols even where the study used another organism, and not in the table's order.

Column: 12862_2020_1633_MOESM1_ESM.xlsx-Table_S8-Unnamed_3
Caption: data across multiple brain regions downloaded from the Allen Brain Atlas [24, 25] (Table **1**)  Additional file 1: Supplementary Tables S1–S12
Genes (1937): SIGMAR1 TRAPPC11 PLAG1 FKBP5 ACSS1 FYTTD1 PTPN7 TAF10 ZNF329 SENP2 STT3B NBPF11 CBX6 TEX30 UST MIEF1 EMC2 KIF5B JAK2 TJP1 BEST4 OSBPL10 SELENOP PPP2R3A AK5 RWDD1 MAP1LC3B UBE2G1 NAALAD2 GABRB1 CCDC22 RAB3D ST8SIA4 THOC6 F2R SASS6 SLC4A10 NOL3 CDK7 MMP2 GLUL SOS2 PBXIP1 UBE2H ZCCHC8 SLC26A7 ADAMTS2 DGKA FBL SLC34A2 BCL2L10 KCNMA1 PON2 RCN2 EML3 CTRB2 ACAD10 ASF1A CHRNA5 NET1 S1PR2 NSG1 UBA2 SIAH3 GATM CEP120 KLK8 NOL12 NFIA EIF4G2 UHRF1 UBTD2 FKBP7 DHX29 L3MBTL1 SETD2 FUNDC1 CREBRF ELF2 CUL4B RGMB DYNC1LI1 APLF RIMKLA NATD1 FZD7 LOXL1 NAA38 GNL2 STAT2 ARSK ABCF2 GDAP2 VWA5A ZNF507 UBA7 ZDHHC3 CRIM1 UBP1 MRPS26 RAB23 AGPAT3 ARIH2 NPHP1 SEC22A LRRFIP2 NOL7 NSL1 FGFRL1 IWS1 KCMF1 SLC35F2 RHOJ CTDSPL2 RASD2 DIO2 SOX7 TRIM2 SRPRA TRMT1L RAB3GAP2 ELF3 BPI TGFBI TC2N HGF SEC14L2 CYBRD1 FANK1 TRAF3IP2 HTR3C NDST3 SREK1IP1 TAF2 MMP14 HPS3 IKBKB ZNF561 GPSM3 GPRASP3 RIT1 MPP3 DHX9 CCDC93 PTK2B SOS1 METAP2 FAM181B CTBP1 ZEB1 CLEC4A CXCL1 DCP2 SLC25A46 ELMOD2 PPIA TMEM150A SAMD9 CREB3L2 MRPL2 CD84 KDM1A CYB5R3 HSPB6 APBA1 COLQ BMP8A LCA5 TAPBP MYBPC3 AFAP1L2 CEP44 TNR SHROOM1 FOXJ3 RHBDF1 ANKRD52 TXNL4A TSG101 MRPL30 SMR3A ITGA1 TMEM63A SEC31A AKNAD1 KDM3A DCAF15 PLSCR1 CYP2R1 FAM107A NPPA GRSF1 INSIG2 PRPF38B ADPGK ZBTB6 TK2 ZNF503 EMB PAPSS2 CNST PTBP2 KIF2A GTF2A2 CASK EFEMP2 PACSIN1 SGK1 PSMD2 CORIN ZNF138 TMEM176A ARPP19 CDHR3 SLC30A7 IFT52 GDAP1 GNPNAT1 OPRD1 ABCD2 LY75 SLC7A4 RTKN TIFA VARS1 DCUN1D3 CCNYL1 PUF60 OR2F1 ARL4C CDC42EP3 SLC9A9 SASH1 NHEJ1 OLIG1 DPEP1 SPAG6 CFAP251 TMOD1 STK24 TTF1 SRPX2 CASP3 PLTP FOXP1 U2AF1 CNOT8 MED23 EMX2 AUH TGFBR3 FGF14 SOX21 LTBP1 AP2S1 MYCN NRIP1 TUFT1 RAD21 CDC42EP1 OAS2 PRR16 TARBP1 ZKSCAN8 TRIM13 ISOC2 IL9 PLEKHO2 SPDL1 TOMM20 CDKN2AIP SLC4A7 AHCYL2 OCIAD2 NDNF MCM8 ZDHHC13 PPP1CB ZNF652 GUCA2A MSH6 PTPRM GCC1 VDR AKAP9 VEZT MAGEH1 SLC46A3 FN1 DOCK9 PPP4R3B GNAI3 EID2B GEMIN4 AASS CCT4 MRPL1 SYT14 ARF4 GTF2B MMD PRKCA HTRA1 CAPN2 ADIG RAB14 UBE2W SLC8B1 GPATCH2 HOXB3 PDK1 PHIP MAPDA SRSF1 ANAPC16 SECTM1 OPRM1 KPNA1 WDSUB1 RPP21 XRCC5 HEY2 NELFE GFPT1 PKD1L1 DNAI1 MOSPD1 ARHGAP26 HNMT PTK6 MPP2 OPA3 ARPP21 PF4 TAPBPL AGXT2 GNG8 RAB33A AMACR TSSK6 CDHR1 CAMK2D DNAJB6 ZBBX ZBTB10 CHTF8 LIMS2 ZNF436 SGPP2 ATP2B1 COX16 PLXND1 MTDH NLK FLT3LG SGK3 SERAC1 NIBAN2 NRXN1 ABI2 DLGAP1 EHD4 MTR NOC4L CPSF2 NT5DC2 BBS9 ARHGAP28 UPP1 KBTBD7 IL2 MYLK3 EPB41L4A EML4 GTF3C2 CSRNP3 TINAGL1 CSPP1 GPC2 LYPD6 MFAP3 PPFIA2 GK5 VMA12 DPYSL2 CERS6 UBE2J2 CLN6 DDX20 GPD1 DGKE RGR ESRRG SORCS2 E2F2 TLN1 RPUSD2 MRPL12 COMMD2 NIPA2 TNS1 UPF3B RFTN2 PECAM1 CREB1 TICAM2 ABCE1 SQLE SDC3 HOXB8 LRIG2 SLIT1 SMAD3 IFIT3 TLK1 TAAR1 P2RX5 CACNA1D CHST1 IL17RA MAVS ZBTB34 KMO INTS6 MRPS25 LRP2BP FRK GLT8D2 LURAP1 LLGL1 PTDSS2 SRP72 ERBIN SERPINB6 MAP6 STH EIF1 STARD13 TNIP3 KIF12 VMP1 RAPGEF5 STON2 NDUFB8 PALLD ZBTB40 DPYSL3 COL2A1 TNC WDR82 TFAM GOLT1A OSBPL1A RPRML SLC15A4 ATP5F1E NECTIN3 ESS2 HCN2 DDX23 JADE1 OTOS PTPRC RAB30 USP16 IPMK GPX7 EXOC5 MPP7 ZNF792 HNRNPF NCKAP5 RRAS EIF4B SNX16 CACNA1C PDCD11 LPL KRT77 RHBDL1 PPP1R12A PTPN1 RAD51D CYB5A LRRC8B SLC25A16 CDC5L PUS3 MYNN CHRM3 USP37 CCDC102A TGS1 SLC19A2 BCDIN3D SART1 GH2 SLC35E4 DHRS7B NCOA3 LSM3 OSMR RNF213 IGF1R SRSF12 METAP1 ARHGAP6 MYBPH HBS1L GRAMD2B NDUFB1 COPS7B LPCAT4 PDP1 VIRMA SLC9A5 KTI12 ZNF91 TMEM52B PLEKHJ1 LRRC7 NUP88 GTF2H5 GGPS1 TRAF7 XIAP YWHAQ GGT1 ETAA1 PLXNC1 SLC8A3 CASKIN1 ILF3 MIB1 PELI1 HMGA2 MB21D2 PARP9 CMTM3 MYO1F FAM81A ELAPOR2 CRHR2 RARB CFAP263 TSPAN7 ZNF197 PERP DKK1 GPBP1 ZMYM6 SNIP1 WAPL PAPOLA B3GALT1 BGN RPL23 GFRA1 SSTR2 RGS4 GTPBP10 ESYT3 CLMN PIGU RIT2 TFDP1 CHCHD6 SYN2 CELF4 DDX50 LSM4 TMCC2 PTPRZ1 SP1 REL RPF2 BMP7 DHRS4 CHL1 ACTR2 KLHDC2 C1QA RAP1A PANX1 PUS10 CCDC59 SIKE1 WDR41 RCHY1 STEAP3 FDFT1 C11orf58 DKC1 SCAND1 PKIA TTC31 BCAN GNRH1 PTAFR ZBTB14 CBFB SNX27 MAGOH FRS2 NRAS COX4I2 RCOR2 GOSR2 ATF7IP TMEM70 ZNF567 CDK6 AKT1 PMP2 KLHL23 DCN STRN3 NKD1 KLK10 NUP93 RGS5 SSRP1 CRIP3 PRKAR2B MRPL37 PDE4DIP HNRNPLL ACVR1B REPIN1 MCPH1 PPP2R5A DUSP4 ELAVL2 ZBTB35 HDHD2 RAI14 ARL13B MAT2B CFAP65 THOC7 FGF9 COX5A SCPEP1 MAPK1 JUND UBE2N FASTKD2 TSGA10 MRPS21 TMEM18 PLCD3 EFCAB7 PPP1R18 RUNX1T1 TACC3 CX3CL1 QNG1 MGLL FAM117B CPQ PLAA MS4A8 ADD3 CCT7 PMP22 CHCHD1 NDUFAF6 CP PHC3 STX17 SLC4A8 ADAMTS17 CDKN1B TBC1D19 KLF11 PIGK SKIL LYVE1 PNCK CACNA1I BTF3L4 STAT6 AKR1A1 IKZF1 ERH ZKSCAN4 TAP2 APOE ENC1 SOX4 TDRD7 TCP1 ZSCAN20 AFF1 HUS1 CFAP36 SRSF3 PTH2R UNC93A LEMD3 RUNDC1 HIGD2A EIF4ENIF1 MFAP3L HTR2A PRKAR2A KPTN LPGAT1 ARHGEF28 HP1BP3 GSX1 GDE1 IFIT2 NRG4 ERO1A GTF3C3 ENOX2 RPL3L SLC7A2 MKRN1 ARHGEF5 STAM2 C2orf69 ZNF148 PPARGC1B ACVR2B MRFAP1L1 VPS26A SNX25 ADRA1D EFHD2 MRPL53 SMC3 DRC2 GM2A TLCD1 FILIP1 PSEN1 ATP13A4 LMAN1 TMEM160 RGS16 CD93 IL2RG RB1 ZNF280D TBR1 ERI1 ZNF175 FKBPL SLC1A3 H2AJ ETFB KIF3A CADM2 HEATR3 BEND4 HTR4 METTL6 GNB4 SLC9A2 THUMPD3 ITGA9 CSAD DQX1 MAT2A NUP50 PER3 TNFRSF25 CHCHD3 TIMP3 ZNF75D SLC4A4 CTRL EFNB2 PDE5A TMEM151A CSNK1G3 CAND1 BMPER REG4 NIPAL2 ALDOC TIMM8B CDK5RAP3 MAPKAPK5 B3GAT2 IMMP2L DZIP1L BSPRY ABRACL GABRA4 SLC12A7 LSAMP IFIH1 SMC1A SNX33 DCUN1D4 TSPEAR ENY2 RPRM LNX1 BOD1 GSTA2 AXL TAF12 APOBEC4 TRAF5 DCAF1 UBXN1 TES METTL18 RBM14 CCAR2 SFRP4 ZNF382 CABLES1 KIAA0319 RDH10 RFX5 S100A8 SLC13A2 SIRAL1 SERPINH1 RGS11 CSRNP2 WIPF1 TIMP2 TTC39C NTF3 SPSB3 NTRK1 MAGT1 SIPA1L1 LLPH THAP7 WNK1 GRIK2 CCDC138 ALPL PLP2 HDGFL3 OR12D3 ZSCAN2 DCBLD2 PLA2G5 DLC1 RPRD1A DPY30 NOSIP ITIH4 PGAP3 HMGN4 LRRCC1 UGDH SLC44A3 ZNF483 CDK19 MED9 STX8 ZNFX1 TNPO3 SENP1 SDCCAG8 INTS8 GABPB1 TMF1 DIAPH2 PPM1L L3MBTL4 SCYL2 SMAP1 EFNB1 STIM2 CCDC80 SH2D1B NTHL1 MPPE1 NCALD POLR2F BTLA SDHAF3 RFWD3 TOP1 UBE2D3 ATAD1 BBX ST3GAL6 ZNF33A MEPCE NEDD9 TRIM5 RGS14 PSME4 CLDN16 ERAP1 IL10RA SMIM11 CDR2 ACOT9 PRKCG RNF26 SGF29 BCL10 PTPRK MYCT1 SREBF2 CKAP5 EAF2 CCNG2 PLD2 MRPL33 SLC34A1 NDRG2 POLD2 EIF4EBP1 CSPG5 ELAVL4 EEF1E1 MAPK8 GNS MAGI1 PROC GPAT4 CRISPLD1 SLC61A1 PSEN2 RBBP4 ARPC2 MPHOSPH10 IGF2BP1 LRIG1 LTBR CLRN1 IK B3GNT4 ARMCX1 STAU2 PBRM1 PRIM2 RSRC1 ARHGEF2 ATF3 ZMYM4 LIMK1 SNX11 DCTPP1 NFATC2IP OAS3 PALMD MOB1B ADRB1 PAK5 TNFRSF19 KLHL41 ZNF804B DNAJC8 PIGY LTV1 FERMT1 NIF3L1 BLCAP ZFP1 SOX3 FOXP2 TPM2 LARP7 RAB7A GTPBP1 PRKCH H2AC15 HMGCR NSD3 DIPK2B NKRF POLD4 IL11RA PDLIM1 NARS2 SYNCRIP CNTN5 ENPP6 PSMA3 LCMT2 PRPSAP2 DKK2 MBNL3 CADM1 GRK3 NR1D1 GCHFR KIF1C TMEM237 ST8SIA3 MRPS17 ENAH SCNM1 BZW2 RSF1 PNPLA8 SMUG1 ZNF420 SLC30A9 GRPEL2 TMEM209 ZNF501 MPPED2 GDA FCAR TM4SF18 MSN HSF1 ZNF80 TCEAL8 DLL3 MYL3 TM4SF20 LYNX1 OPN3 ITGA5 MB ZNF222 MRPL17 C1S FST CD74 GH1 RHOBTB3 KIT GTPBP4 HECA MICU3 NFATC3 BRI3 YIPF5 VIPR2 ZNF12 SEC63 ELK4 LRRC40 ZNF326 TNKS MEGF11 CLXN SLC23A1 TSLIG3B ASPNAT AP4M1 TENT5C CSTF2T KLHL9 RNF40 IFIT5 NETO1 SORBS2 SIDT2 DCBLD1 CYP4F2 PTS PCDHB4 IL17RB KIF4A GPC5 ABCA8 PLCE1 LEMD1 RASSF4 LHFPL1 CAPSL TEKT1 FH CHML KRIT1 MAP2K7 RARA RUNX2 ABCD4 TM2D2 KLK2 MRPL42 RPP40 ANKRD18A WNK3 MPDZ ARL6IP6 CMYA5 ZC3HAV1 DNAJA1 PIK3R3 LRRC20 GDF9 IGSF1 EIF2AK1 SIN3A ZNF670 CRACDL CCNI JUNB SATB2 INIP MPHOSPH6 B3GNT5 VTA1 IGFBP3 SUN1 HNRNPU NUCKS1 ZNF318 GXYLT1 UQCRQ MAML3 ANXA2R C1orf52 PSMB1 ARID4A HSP90AB1 AFF4 ANAPC15 MRTFB ADGRB3 IL7 SLMAP PGM2L1 BFAR PCDHB9 CSE1L CALCOCO2 CCL25 CD9 ABHD10 ITCH CAPRIN1 MERTK JADE2 ADAMTS5 BAZ1A GADD45B GLUD1 GPR85 MTHFD2L PHF14 GARIN1B MAN2C1 NIFK KDM3B DEUP1 DOK4 MED13 KLHL3 NFIC UGGT1 WWC1 THRB TRIM28 UBE3A CTTNBP2NL COQ8B UPK3A BUD31 MRPL35 ALDH6A1 FCHSD1 FIS1 BPNT2 NDUFAB1 MTMR3 KLF7 PEX5 MEIS1 WDR74 GNL3 G6PD ZNF384 PAQR7 PFDN2 ANKRD46 PDE1A LGALS1 ZNF512 ME1 HSD17B4 RNGTT EIF6 TLK2 HLA-DOB GGA2 PLXNA2 RFX7 RBBP8 TMEM259 PIPOX MED14 SLC24A3 HACD2 OLFML2A WBP2 ANXA9 CUL5 RAD51C GLB1L3 DEDD ANKRD6 RAB2A N4BP2L1 EPB41 CCDC91 PHTF2 DRAP1 KARS1 HOXC11 ACTR6 SLITRK6 PPP1R1B QRSL1 MMD2 VAV3 ACAT2 SLC15A2 LHFPL6 MRPL44 FRMD1 MOS S100A16 ZNF92 FAM120C GPR17 MRPL23 NT5E PPOX PRKCI CITED2 NCK1 PDE8A TRAPPC2 CLIC5 EBNA1BP2 ZNF671 GABPA TRIR B9D1 GREM2 TRIM47 FUBP1 FAM50A SDS GLIS3 ISOC1 UBE2K SIRPA MINK1 EID1 DTNA RAB32 ZNF280C NPAT VAMP2 NUMBL POLR2K TMEM14A RASGRP2 PGAP1 KREMEN1 ZNHIT6 ARAP1 CRYM NUFIP1 EIF1B ENTPD2 POLD1 RAB29 ZNF205 ST3GAL1 ZBTB8A ATP1B2 PSMD7 TGFA KRTAP5-2 RNPC3 RORC CUL3 KLRK1 PAK1IP1 FOS CGGBP1 PCOLCE2 PMCH NCOA2 GOPC UBE2M WWOX CD1E SOX9 ALKBH5 STARD3NL PRPF40A BRINP3 MCM4 TMEM120B GPR176 RPL22 RLIM KCNJ10 FARSA MYOF RHD GHSR RBM3 LAMB2 CD82 GRAMD4 PHKA2 STK26 FPR1 COL1A2 DCP1B WDR54 TUBGCP2 HOPX ATP1A2 ENPP2 BBS10 ENPP1 SBNO1 FKBP14 SIPA1L2 SPAG17 PAFAH1B3 PSMD1 HERC3 NHS CHRM5 KCNB2 GNPDA2 TNNC2 HEPACAM PHF6 TMEM263 YPEL5 RNF38 ICA1 FHIP1B SDHD CNR1 DDX18 APEH TMT1A MAP7D1 MFSD2A FANCB BBS7 PRKDC ASPA RPA3 SPDYE1 KATNAL1 CCT6A SNX8 DNMBP TRA2B DNAJA2 MECOM JRKL MORC3 PLAAT5 SNX18 PLSCR4 HDX MBLAC2 ARL9 CFAP44 GTF2A1 SNAPIN GRIA1 STPG4 PPP3CB SLC7A6 RAPGEFL1 ZNF669 PAIP1 PHF23 TCTN2 AHCTF1 ILDR1 PXYLP1 CNOT1 NRP1 SLITRK1 ADCY5 CHRM1 MINDY3 MTCP1 GSX2 SMARCB1 MPO ZNF451 PFDN1 CCDC134 COL11A2 UNC80 TMEM135 B4GALNT3 BIRC2 CYB5R4 MRPS9 ADCK1 CHI3L1 PRCP SRP54 DYRK1A VWA3A SMYD4 PDCL ATF1 CLMP ZNF230 NFIX CTDSP1 GIN1 PARD3B NPNT AGAP2 SFXN5 CEP97 ACOX1 FCHO2 EIF2AK3 ZNF22 ARFGEF3 CD276 TPT1 SHB AIP TMEM145 MAB21L2 LSM5 MAML2 ELOA TGFBR1 MAP3K19 CYGB CMTM5 TUT7 PLXDC1 BAIAP3 PPHLN1 NXPH2 ALAS2 TIPRL HSDL1 TXNDC15 ZBTB5 GFAP PRRG1 CORO1A POLA1 IGFBP2 AP3S1 RGS9 AIF1 TSHR CHORDC1 CETN3 FZD10 SLC28A3 COPS3 ODAPH TMEM175 ZNF267 HYI SPCS3 ARL5B MMAA SPOP STK32A SLC12A5 ZBTB43 SVBP GEMIN8 PARP3 MRPL19 TGFB2 TMBIM1 ITPR2 TNPO1 NDUFAF5 LIN9 TPRKB VASH2 LCOR GFER SV2B MICB SLC6A6 ATP13A3 PLK2 TMEM161B ARSD ZNF250 STRBP PIK3IP1 NOTCH2 SELL CBLL2 PACS2 EVA1A CD59 CBR3 SKA3 ARSJ SLC7A8 TSN NFYA BTG2 NOAZFP RRAS2 PMPCB SEMA3C TGM2 VDAC1 IFT70A SLC12A4 SLC25A40 GART DPP8 SERINC5 ZBTB33 EIF3I TMEM74 MAK SP3 PES1 PSMB5 FGFR3 ACTR8 IRF6 ZFAT IMMT KLHL8 BMF JARID2 SCLT1 ZRANB1 ASB7 LSS RANBP3L UTP25 ZNF362 MEGF10 USP39 GNG7 SNX31 HNRNPDL ERC2 SCN9A WFDC11 MRAS ANXA3 PARD6G RBM18 TMEM106B PPIL3 IL17RD PCDHB2 RPRD1B CSF2RB IGFBP5 IRS1 USP9X VCPIP1 DERL1 NRP2 ANKRD45 ALDOA PABPC4 EHBP1 STRADA SFN KLHL4 SNX32 EIF3E BCL6B FAM177A1 DYNC1I2 ARF6 NPPC CTSD EMC6 CD226 DPM1 RMI1 LSM14A DZANK1 JAKMIP2 LRRFIP1 FITM2 TRDMT1 BTN3A3 FHL1 KRAS UVRAG ADGRF3 BCO2 PAPPA2 MIF4GD FTL WDR77 DNTTIP1 FBXL16 TAF5L ACTN2 CPA4 MEAF6 METTL14 SPTBN1 LCLAT1 TIMM17B RAB31 BTBD10 PRPF8 SLC48A1 STUB1 CNTN1 CFAP47 DIS3 SYNRG VPS29 PRRT1 NEBL PIGZ BACH1 SESN3 TNK2 HSF2 NLRX1 CFDP1 TUBE1 ZCRB1 SLC13A3 ITGB5 LRPPRC IDH1 TEF PIK3CB ID4 SLITRK2 IQCF1 MRPL9 PREX2 PCDH11X GRM7 RASL11B LBH LGR5 QRFPR TRIM14 PPP1CA PARP14 TSHZ3 PPP2R2C DOCK1 PRKD3 TMEM184C EPHA5 BBOX1 DDAH2 SLC6A11 MCMBP CHURC1 RAB4A DCAKD LHX8 RASAL1 NOS1 DNAH5 GFOD2 VAPA ICAM2 OBI1 TIMM10 TMTC1 UNC5B ABITRAM GPR52 ZNF776 BCAT1 IGDCC4 ESCO1 CHMP5 ANAPC10 GSC CHRDL1 ACY3 LIN7C KIFAP3 NUP160 ST6GAL1 SCAND3 LYPLA1 KIF17 LINGO2 EXOSC4 GJA5 CEBPZ UAP1L1 LDLR CEP135 ISG20L2 PSMC5 PPP2R3C SLC39A13 AP1AR ACTL6A TSLIG3C NFXL1 RNASET2 LGALSL SNAPC3 FLRT3 MRPL22 EEPD1 ZNF23 GLRA3 SLC24A2 ARHGAP27 CAPZA2 SMARCE1 CETN2 ZBTB2 EPM2AIP1 ALS2 SOX8 ATG3 H2BC3 DCLRE1B CCDC50 KCNS2 EXOSC7 TRIM33 MRPL11 MAOA MC5R VPS37A APPBP2 NKAIN4 PPCS UTP23 CPNE7 MAPRE1 ATG4C KYAT3 PHKA1 ISCA2 POLR2I BRAP FOXJ1 SMYD3 FGD6 LMO7 TRAPPC3 KDM5B BCL11A FLCN VSTM2A ZNF10 ASPH HDAC2 RFX4 TMEM231 SLC5A7 EGFR SP4 NAV2 SGSM3 CBLC ZNF195 PLXNB3 TRIM16 DR1 NEUROG1 TMEM100 FNTB MUCL3 ZNF442 SEC22B ETNK1 HSPA4 CHMP1B AP1G1 NUDT16 AK1 PRKCB INF2 LAMA3 SSBP4 DCTN3 SRFBP1 UBL5 BLTP3B RALGPS2 COL9A2 SLC7A11 RHCG GALC GMPPB SNX2 BMPR1B SCN1A TBCE TM2D1 UCK2 PAAF1 RIOK1 HLF MED1 LMO4 SEC24D ZBTB11 CHMP2B GASK1B PDE7B TRMT5 SPATA6L IGSF11 SLC12A8 KLHL1 SEC61A1 MNX1 PUS7 DGUOK NUDT3 COG1 GEMIN5 SAMD4A DHRS3 MICAL2 HMGCLL1 NFYB SLC35E3 SLIRP PAPSS1 HEXIM1 TBC1D23 FXR1 NDUFA2 ZNF107 SENP6 ADCYAP1R1 DGKB ANO4 RAB39B PMAIP1 TTC23L APRT CHST9 ARMC6 ATG13 TAOK3 MTX2 SERPINI1 LRCH2 RCE1 PRLR NUP155 TAP1 COL19A1 ZNF277 AZIN1 THAP2 CALCOCO1 ZNF354A NOL8 MED20 INMT SH3BP4 NTRK3 FIBIN NRGN SEMA4B PHF3 PYROXD1 AGAP3 WDR93 HS3ST1 IDH3G PYCR2 TET1 ADCY1 LYST HAPLN1 FAT4 DDX49 TMEM54 FBXW7 MKLN1 CEBPG CLEC11A PAK2 METTL9 DDX60 RPF1 DHX57 NOVA1 IL1R1 DNAJB9 EFCAB11 SIAH1 SLC2A13 CPNE3 CFAP53 SNAP91 DUSP1 HNRNPA1 CTSA ERLEC1 NOS1AP SF3B6 ADAM12 CEND1 SPG21 IP6K1 BRWD3 RINT1 PTN CDK17 SRSF5 INTS12 MEX3C PNMT SCN11A ZC3H6 NCBP2 FRMD5 CAPG ACOT13 ELOVL6 MBTD1 ANOS1

Column: 12862_2020_1633_MOESM1_ESM.xlsx-Table_S8-Unnamed_5
Caption: data across multiple brain regions downloaded from the Allen Brain Atlas [24, 25] (Table **1**)  Additional file 1: Supplementary Tables S1–S12
Genes (1871): MAN1A1 SZT2 ZNF471 IGDCC3 SPICE1 ADAT2 SEMA4A AMBRA1 CABP7 SF3A3 NADK2 ZNF326 GRIN2A ITSN2 MCM4 SATB2 BTBD7 EPHX2 MATN1 TAPBP ABCC4 POC1A H1-3 BACE2 B4GALT3 KREMEN1 OTULINL DPH6 RASL10B OSBPL5 CLASP2 MCM8 ZDHHC23 ANTXR2 MSI2 IRX2 PKP4 USP16 KDM4A LHFPL3 TENT5A DDX50 STK24 SLF1 TOP1 NELL2 FABP6 NIFK IFT70A SPCS3 LYVE1 PDE8B ALG3 LRRC28 KCTD14 SANBR CDON SIAH3 SNX18 NAPEPLD DUSP16 CHORDC1 PDE4DIP TMPO CYP3A5 STAG3 ADAM22 CYP4V2 SLC16A3 SCAF11 CC2D1A DCLRE1B LRIG1 CADM1 USH1G NDST4 GRM7 IL12A DMC1 SPATA20 UNC50 EOLA1 CDK2 DLGAP2 PPP6C SHISA2 CHRNA5 ZSCAN2 MFAP5 TAPT1 TEX14 SCLY RBPJ RAPGEF4 SEMA4G APBA2 AVPR1A MCM6 DTNA HTR3A TCP11L2 CCDC134 DDX23 GNAS RIC3 TSPYL1 BAG4 SLC25A3 CEP85 ATF1 CMTR2 EEF2 ANAPC16 SHANK2 AHCYL1 GOLIM4 DNM3 GPR173 LSM6 GPR135 SHCBP1 ZNF385A SH2D3C NAA50 PID1 TRDN KCNJ16 TP53INP2 SLC5A7 DOCK1 F7 RALGAPB CTSC TRMT2B DIO2 LIMD1 FAM114A1 INTS6 MYEF2 CKS2 GYPA TRIM3 COBL PGAP3 RGS4 CCNA2 PRKCI SPI1 FAM76A CBX3 LCOR ABHD6 PCDH18 STK26 TRPM6 CCT2 SMAP2 CUL7 DSN1 DMRTA1 EFHD2 PLAG1 MFAP3L TGIF2 PPP1R3B MYF5 PKDREJ PLP2 PHF21B F12 CECR2 AMBN SOX11 NUCKS1 RASSF2 LY96 NAT16 ST3GAL3 CCDC138 PIK3R3 SCRN1 GABRA1 G6PD CDC5L DOCK9 NUP37 SCN5A DEPDC1 RABL2B ASAP3 CRHR1 LIN7A ASL SAP18 SFRP1 SRGAP1 ANKS1A RLBP1 SIPA1L1 GPRC5B TGFBR1 NFE2L2 SGSM3 PLEKHA1 CHN2 VASN KLHL4 JADE1 PDCD1LG2 CDH1 NOAZFP FGD3 OPTN ATG4A TRIP6 HPGD SERTM1 ADAMTSL1 ZBTB2 CHST7 PAFAH1B2 EPC1 KRT82 NFYA RIT2 LRRC20 SLC6A15 SFXN4 KRT31 TOP2A SOX5 IWS1 LYST OPN3 TMEFF2 GREM1 PIGX ZNF662 ACTG1 CMPK2 TLE1 ADAD1 GNG7 EPHX4 RPN2 ZIC2 SLC24A2 VPS13A SMC5 RFX5 SCN4A GPC6 CCDC25 DDX20 TTF2 TRMT1L CEP112 CLCN5 RAB40C TXNL4A PRICKLE4 FZD3 SLC24A3 GREM2 ADCY5 MCF2L POLQ NFAT5 GLI2 RHOBTB1 PAK1 PRKCA SAAL1 ADK IGF2BP1 ATAD2B HJURP SLC19A3 GPR150 NAALADL2 ATP1B1 SULF1 IGF1 ASB7 SLC4A1 SPART DNMT1 AP3S2 MRPS16 ADIPOQ ADAMTS19 WDR89 STK17B KIF23 COASY CDK2AP1 STC1 MRTFA GDA IRF2 SCN2A GALNT17 ZNF148 NEBL LRATD1 NCAPG2 POU2AF1 XCL1 KLF8 CENPL ASPH VHL ACSF2 NHEJ1 CIRBP UNC5C RCAN1 TCFL5 JPH3 CACNG2 FAH CLTA RIT1 PLEKHA5 PAQR5 LTV1 KDM5B PABIR2 SLC41A2 MCUB CXCL1 CHRM1 SOCS6 TLCD3B PTPRG ADD3 PDLIM1 NR4A2 CACNA1E GRID1 CARS2 PNPT1 TMEM97 RAB31 CYB5A JAKMIP3 EIF4EBP1 KCNIP3 GALC DACH1 LIMS2 ZWILCH FZD6 INHBB WIPI2 FZD4 CCNB1 CUZD1 RAB30 FANCI ITPKB CDK6 SEL1L3 DLD TMEM42 MYH6 DCLRE1A CHID1 ANAPC15 SMU1 THG1L ICE2 CLDN1 ADAMTS8 BZW2 ELAVL4 ANKMY2 CPNE8 WDR12 LRRC8B TNFRSF10B UNC80 SPC25 CDHR1 PMAIP1 COG3 DKC1 FLT3 PITPNC1 ZPBP IMPACT GLDN PCNA SP8 MYO5C UBE2D3 LACTB2 H2AC6 DENND5A NUP50 FBXL19 SYNRG CCBE1 SLC2A1 DR1 FAM110B RAB4A NRAS BUB3 SEC22A GTF3C3 PFKFB1 HNRNPH3 TRAF3 NFATC2IP ITM2A NALCN AARSD1 SEMA6C SCPEP1 ARNT GYPE SYT6 MYLK AURKC DDX39A PTCHD1 ACLY CHMP1B IPO8 AGAP3 INHBA PSMD11 RGS22 DNAH10 TMTC1 ADD2 CACNA1B TUT7 DCC LRRC23 PADI4 ALCAM KLHL5 DRAM2 DYRK1A ME3 COPS3 AGAP2 ELOVL1 EMILIN3 SLC51B ACTL6B ACTL6A TMC8 IDH2 RAB4B OLIG1 RAI14 SS18 SERBP1 GPX8 NCAPD3 PPM1A MYO3A EVI5L PREX2 TMEM108 TTC12 CDKL3 LCORL NUDT12 CRIP3 NRCAM WDHD1 TRNAU1AP GNB3 FXR1 CFLAR MMP24 NUFIP2 UBIAD1 MSI1 ACSS1 TMEM237 ARPP19 ZNF253 HEY2 XPO4 DNAJB5 ATP13A4 UGT8 LRP2BP NMNAT3 LY6G5C KRT222 ARK2C UBE2D1 AGPS GLIPR2 DPY19L3 CNTN5 CUL3 NREP FKBP14 APLF FUBP1 TK2 RGS7 PELI2 SCLT1 RTKN2 ATM APH1B CPEB3 BCL11A ZNF804B NUBP2 CDC25A PFDN2 SPTAN1 ADAMTS7 ACTR3B ANO4 SEMA6D PACSIN3 PRMT2 JAK1 SPATS2L ENO2 BTN2A2 PDZD8 TFDP1 OSGIN2 CASP3 TMUB2 RBMS2 CANX NAV3 WBP2 CDK8 MAT2B ACP6 RHBDL1 LZTR1 HCRTR1 PRC1 LIMS1 STAU1 SRM NSFL1C LYZ HBS1L TRIM22 TMED3 PPP6R3 KCNH5 BEX2 TUB DOP1B RHEBL1 KCTD10 MIPOL1 ZBTB35 CDH3 FCHSD2 ELAVL1 GSG1 RRM2 NHS FOXK2 TRPM3 DOK4 EI24 SESN1 LIMCH1 PI4KA EDC4 ZNF106 OGDHL PRKX GNG11 OLFM2 NME7 ZNF175 TNRC6B SYNE2 MOSPD1 APTX YWHAH ROGDI ACKR1 PGM3 IRF2BPL HOXB3 FNDC3B SUSD1 LNX2 RAB11FIP4 PRICKLE1 NTRK2 GRIN3A IMPA2 STRAP MARK3 GPR17 ZNF804A COX16 PTP4A2 LIG3 SYK COL2A1 MTMR1 NUP43 NUMB SELL GHITM GAD1 CA12 DCAKD MECOM MB21D2 ASCC3 L1CAM UBE2G1 CAND1 PIP4K2C RAB3GAP2 MCM10 AP3B2 NTF3 RBBP8 SRGAP3 PAPPA SND1 FASTKD4 N4BP2L1 RLIM MRPL42 DIAPH3 COQ6 KDM5A ACTR6 PABIR3 BRINP2 CPNE3 HOOK3 PROC GLRA2 PRKACA HNRNPF ANTXR1 NDE1 H2BC17 POLR3K PTK2 OSGEP SOX4 TTF1 FAM174A AIFM2 TSPAN33 GPRIN1 YTHDF3 CDK5R1 ANXA1 VEZF1 CACNA1I NIPA2 MYO6 ADAMTS6 WWP1 SORL1 STARD3NL PRIM2 LRRC57 DCBLD2 PCSK6 CACNB2 MSRB3 ZC3H14 ABHD15 MGAT5B BRAP MYO5B DCT RIMKLA BLTP3B TMBIM4 AIF1L PSIP1 RPL9 PKD1L2 WDR35 RPS6KB1 FGF21 DENR AQR CNTN1 PCDH11X FANCC NEDD1 SDE2 FMR1 MERTK PSMD6 RHEB GLS SKA1 TBC1D5 TRA2B GPC4 MYLIP MORC2 SNX2 POFUT3 RETREG3 HSF1 SP1 ABHD10 POLA1 NTPCR ELF1 MYO9A TMEM38A YPEL2 ZCCHC4 MS4A8 SEMA3C PDZRN3 FAM181B GALNT4 BLNK TRIM46 TMEM67 PRDM5 RMI1 RGL3 VSIG10 LPCAT4 MIS12 DPM2 CLIC5 SLA RREB1 MCF2L2 SIRPA MTFR2 RPRML MATR3 ZNF671 RGL1 ACACB FMNL3 ANKRD36B TENT5C CCDC102B CSPP1 SOBP ZNHIT6 NFKBIL1 SERPINB6 ZBTB14 IQGAP3 CCNE1 PAICS XYLT2 RPP30 CKAP2 PGM2 AKAP7 TKFC FEM1C S100A8 HPS3 PAK2 SIN3A SEMA3G NEIL3 NAPB PEG3 PROM1 SENP1 GRK3 XPR1 KYNU SLC16A6 COX4I2 DLC1 MGLL SULT1A1 PRDX2 GRIN1 POLR3H ZNF107 CCDC92 USP2 CCDC177 FST VGLL4 EPS8 KDELR1 SLC6A6 ZNF687 WBP1L DNMBP HR ABRAXAS1 PPP1R18 SPATA6L ABI2 SMC1A CDKN3 TRPM1 MPST DYNC1LI2 TLR4 PARPBP CTBS UBE2C LCLAT1 GGH ITFG1 FGD6 H2AC15 GCA STK17A SLC2A13 SYT13 SLC12A8 DCAF16 B4GALT5 SMPD1 NFATC3 DCAF6 TTC14 PLXNC1 JAG2 PPP1R12A SLC36A1 PLXNA4 CSF2 ZNF618 IMMT CCDC59 GNB4 FBXO5 TNNT1 WDSUB1 GXYLT1 RFESD KATNAL1 PRKAA1 TUBGCP3 SNAP91 NAGLU CDA ZNF843 DPP9 SYNPR NIP7 BMAL2 PDK3 ZBTB5 TTLL11 PIGK SHMT2 PPP3CB SORCS2 TRO STK38L DLL1 SYT17 ERI2 GABRB1 TEAD1 DMWD ECEL1 CAAP1 SLC25A11 RAB9B CPM METTL8 PDE4D UHRF1 SPTY2D1 CLSPN CCAR1 EXPH5 ATPAF2 NEO1 WRNIP1 PCTP LARP7 CARD8 SASH1 RIGI NRP1 ARHGAP5 UBXN6 SLC29A2 CDC23 METTL9 DDX49 KCNMA1 TMEM255A CSNK2A2 MRPL51 MAN2A1 ASPM SLC22A4 CSMD2 ESYT2 SMAD6 ST8SIA1 CYP11B1 TJP1 ATP2B4 PLCL1 RFXANK ACE MALSU1 NCK1 SDHD GRPR PPM1J PCMTD2 PNKP TSPAN14 PRPS2 GPX7 NDUFAF5 SLC35F2 NUP42 RAB29 RNF26 CCDC91 THRAP3 ACSM2B DPF1 SIRAL1 XPOT PLBD2 SLC8A3 LMO4 PEX1 PSMG3 NOL8 TCEAL9 TMEM53 HEXIM1 ACBD6 SLC16A1 TKTL1 CDIN1 SKA3 ATRX CENPI ADIG CST5 PRR3 ITGAM LYNX1 KICS2 PPP2R2B CCDC82 AHI1 ANKS1B APP CDC42 SYNCRIP ZNF442 SLC26A11 COG2 CDK10 TNFRSF19 PITPNM3 NCAPG PHACTR2 CLN6 VPS26A MSN SIK1 GPBP1L1 GNB5 DIDO1 PTBP1 PTGR3 C1QTNF2 CNKSR3 BNC2 ABR DENND3 TMEM145 RGS6 NET1 SLC25A37 GGA1 ZNF217 NPR3 KRTAP5-2 DHX8 TBL1X RCAN2 FOXP1 GAS1 NUP155 AASS APRT TMEM185A TRAK2 RRP1B ZNF174 GYS1 MXRA5 RDH5 SLC66A3 UCP2 HIF3A CHML PDE4C CALHM2 BEST4 TRPS1 ZC3HAV1 RAB8B L3MBTL4 CNTNAP4 CDCP1 GPR132 RTL10 CDKN2D AEN APC2 CDCA2 ACOX1 CDC25C GINS4 CELF4 KCNB2 COL9A1 FHIP1B BAZ2A PATJ SEC24D SCML1 TNFAIP8 NUP93 SYNJ2BP CRISPLD1 RASAL1 SPDL1 PRDX3 DOK6 CPNE7 PRLR METTL25B NDUFB3 CCDC15 CALCOCO1 AHCYL2 TBR1 IL17RB MED10 RPA2 FOSL2 INKA2 ELK3 ODF2 LIFR CREM TACC3 CALU ADCY7 CYP2E1 PABIR1 CFAP68 KNTC1 HHEX SRSF1 AATF DPM3 RAPGEFL1 CYB5R3 MCM5 CHRM3 TMEM175 DLK1 CLVS1 ABCD2 FLRT3 PLAC8 IGF2R KLHL14 SLC25A34 KIF9 PPP1R1B MOSPD2 TRPC7 DCUN1D3 NOS1 ITPR2 WBP4 TTC28 PRKG1 SPOP PLOD2 RCC1L BCAS1 ZNF85 PLXNA3 EML4 BMPR1B THRB FLRT2 TFPI2 LRCH2 DYNC1I2 JAZF1 LIN28B PARP14 RAP1GAP AKT2 BCL2L13 HCN4 CCDC120 BOC PEDS1 UBA2 TMEM106C PRKAR2B DGUOK JUND ST8SIA3 ZNF692 ZMPSTE24 PTGFRN MBP RB1 BMP2 SLC8A1 RAP1A OPA3 RPS15 NT5C1A SMAD3 PCNX2 ITGB1 ANKRD6 KIRREL1 DIABLO DCAF4 STOM VLDLR SHROOM3 NPAS1 PDGFC PRDX6 ZDHHC13 CUL4B PIK3R1 MLLT3 SECISBP2 WEE1 PLPP6 ZEB1 PIK3C2G VEPH1 DDX24 NDUFC1 YAP1 CDH11 GBA2 ECI1 SMPD3 NSG1 ST8SIA2 UBAP2L SYPL1 SFXN1 TAFA1 DDIT4L SMNDC1 PBK TSPAN12 STAT1 STK33 ST6GAL1 BTBD9 CAPRIN1 RPS6KA3 MAGOH TUFT1 TMEM220 LYPD6 MED14 HIVEP2 UTP20 STK31 ZNF750 PCDHB2 GABRA4 ZRANB3 FGF5 SDC3 COL10A1 TRIM47 CDH15 DNAJC7 AGO3 PIP4K2B GLCE SLC12A5 CDKN1B MCCC2 TEX9 AK5 LGALS8 TRIM28 ZFYVE1 TNR LZTS2 MGAT5 PHYHIPL CXCR5 PPAT GSX1 FANCB TIFA DDX59 MMD2 AHR U2AF1 SENP3 LDLRAD4 NR5A2 LDAF1 PLXDC2 BLM N4BP3 NEK2 PTER SERTAD4 DNASE1 ACAP1 PCDHB5 PIP5K1B GNE RPL41 PWWP3B SGK3 LZTFL1 GPC3 LTO1 CREB3L2 GMPS OXNAD1 SCN9A COL4A6 SDHAF3 RAB11FIP2 CDK14 PPM1B NLRP6 F2R SLC26A1 LPL HDDC2 CCND2 ZRANB1 SNAI1 OTULIN RFXAP ANKRD45 TNK2 TMED5 TMEM62 EPB41L4A GATAD2A TRPV6 DTL NOL10 SCAMP2 APPBP2 DOC2B TNC ACTR1B CCDC28B COX5A CBLL1 TCEAL7 COG5 LPIN2 CCNY PPFIBP1 MTHFD1 RASA3 ECHDC3 RAB24 GNPAT PTTG1 SH3BP1 USP46 ENC1 KLF7 JUP MBNL3 SKIL TSHZ1 ETAA1 SEMG2 KCNA5 EXO1 ARSK PRKAB1 MND1 CNIH4 ST3GAL5 SLC2A11 MTRF1 TMOD1 REEP3 SLC71A2 PARD3B CYFIP2 PAWR RIOX2 CLPTM1L NCOA3 GAB2 AK2 SLC25A40 PALB2 ZNF398 GALNT10 ZNF12 TEKT4 NSG2 IFT80 PRKD1 FBXL16 GSTK1 HSDL2 RNF13 METTL18 STAG1 GSPT1 CASKIN1 RHBDL3 NPY2R MB TC2N RP2 PARD6G ZBTB21 TYMS RXFP1 SYT1 CBX4 NPAT ANP32E DCX CCSER2 EPHA3 SLC7A6OS SNRPD1 GDPD5 HNRNPA0 RMND1 CNTN4 SMAD5 ERC1 CYTL1 STK40 MCM3 FAF2 SPATA6 SLC6A11 MYBL2 ATP2C2 EFNB1 MED12 DNAJC1 KPNA6 REEP6 GART JADE2 LYRM1 TMEM54 NUDCD1 MC5R TRIM65 SIGLEC5 GTF2H4 LDHB RARRES2 PLAAT1 KLF15 AP1G1 SERINC2 CALM1 TAOK3 CDH22 UBP1 FAM162A CHL1 KLK6 KDM3B TRIM14 C22orf39 PLEK RBBP9 MYCT1 AURKA CAMK2G ASTN2 ALDH1B1 ADAMTS17 ATP5PO GPR85 CCNF TSHR ATP8A2 MRPL58 PATL1 CDC14A MAP6 METTL14 MDGA1 NBEA SMAD4 MPDZ CAMKK2 CACNA1C GOSR2 CSPG5 PGGHG SPATS2 SNAPC3 MDM2 SLC44A5 VPS33B NT5E TMEM106B CREB5 TDRD6 RASL10A MINK1 FOXN3 TIMM8B GGT7 BRCA1 CEP170 MPHOSPH6 MRPS14 HSPA4 MAPKAPK3 USP38 GPR176 ZNF561 CTSA VASH2 CRISPLD2 PSME4 UBE2H CNTN6 ARPP21 BLTP2 SMPDL3A SLIT1 ZNF579 WLS EVL BRD8 LONP2 RHBDF2 MPDU1 SULF2 CX3CL1 USP25 BPIFA2 SGPL1 NANP STRN CLIC1 ENOX2 NTSR1 NUMBL CCDC3 PLEKHA6 PTPRR USF1 SLC39A13 NRL KIF18A MIB1 PUM1 DNAI1 RBM38 DLAT FITM2 URGCP NINJ2 NSUN4 NCBP1 SNX13 C11orf58 DSG2 SSTR1 SIX4 RTN1 NAF1 B3GAT2 API5 SIPA1L2 CHAC2 PRPF8 KALRN SESN3 TMX1 NPBWR2 LPA CTRL RBP5 FBXW7 NAT10 E2F8 MRE11 CAMK4 LHFPL6 BPGM OSBPL8 PUS7L MLH3 LHX5 HDLBP KAZN PARD3 CADM3 NKX2-2 ZBTB33 UBXN4 SYT16 MAT2A NR1D1 SKIDA1 CEP135 UTRN EPHA7 FANCM PYCR2 RGS16 PAPSS1 LDOC1 SH3RF1 IL2RG CYBB ARHGAP19 CAMK1G USP4 ZNF507 RALGAPA2 IL10RA TM4SF18 F2RL2 MAST2 CFAP251 MANBA UST OCIAD2 AKT3 NGB TNMD MGRN1 FAM20A NETO1 VAMP2 SERINC5 RBFOX2 POPDC1 DIP2B OLFML2A TCTN2 RPAP3 CBX5 PROM2 DHODH CRACDL NRXN3 ADAMTS9 PTK2B SNX32 POU3F2 SEMA4B TBCE CEP57 EDA2R ANKRD53 MALT1 FGD4 PDIA2 IL1RAP CYYR1 GPC2 BCCIP TRIO STMN2 TMEM209 GPR35 ABLIM1 MED29 AFG2A UGDH TSHZ3 LRRC4C RPA1 BCL11B CREB1 BZW1 ATP2B2 CEP104 TSPAN10 TMLHE ELMOD1 RGS11 TMEM150A YARS1 FBXL4 ETFBKMT AGAP1 ZDHHC20 TMEM182 ZNF267 SV2B ATP5F1E GTPBP4 ITPR1 NFIB CLMP KPNB1 GADD45A OIP5 RPRD1A KIF16B FRMD7 QNG1 ACOT13 CENPK MYNN ACRBP GLIS3 WWOX KCNQ5 ACCS RAB32 SINHCAF IGSF9 CAMKV MAN1C1 KANK1 SELENOT MID1 STX1A BAG1 RNF115 CDC27 BBS5 HS2ST1 ARID4A GLRA3 CBX6 EDARADD PNOC SEPHS1 PRDM1 XAB2 PTPN11 CLIC6 DMAC2 ACTN2 NCOA2 SPG21 PGRMC2 CBL SLC37A1 PTPRO IL16 MTCH2 WDR74 ADAM17 PRICKLE3 CCNJL ACAP3 CRTAP ARFGEF3 ANKRD13A CYGB TNIK RAVER2 PSEN1 MAMDC4 CD276 CD36 ST3GAL6 EIF3H MTDH DRAP1 PIGZ IGFBP2 SH3PXD2A EPB41L2 FAM222A CARMIL3 NKRF ZNF200 PALS1 TP53 MAPK10 NOTCH3 SMC4 PNPLA4 RPRM IQCK BRWD3 LUC7L2 MAB21L2 HAPLN1 HIPK1 PKD1 RYR2 SLIT2 AKAP9 UBE2T WWC2 DARS1 AMMECR1 DLG1 BRCA2 ZBTB10 XPNPEP3 ARF6 ZNF395 HMGA2 NT5DC1 ANKH MAST4 SDCCAG8 AP4B1 NSL1 ROR1 LRRTM1 ANGPT2 TEX2 SNX24 COMMD2 E2F2 STT3B TK1 YIPF3 PTDSS2 RFC1 RPA3 IVD TAF2 GFRA1 RIMBP2 MLEC HEXB ITCH SLC5A8 LXN SLC25A45 PUDP TIMM10B PALMD CNTLN FGF2 KLHL8 WNT7B NBR1 QPCTL RET ZWINT JRKL MAP3K12 CDK1 BCL6 DGKA QKI WARS2 ARRB1 SIGMAR1 PIK3R4 ST3GAL2 TICAM2 KCNS2 ZFP1 CLXN PDK1 F8 ZNF570 MAGEE2 MYADM AXL GPR12 AMACR WFDC2 C1QC C2CD3 B4GALT6 RNF38 SPINK5 HBE1 TNNI1 NUF2 KIF14 WWC1 COTL1 PLBD1 AGO1 KIF11 TMEM33 GEN1 NUP160 SKP2 TTC23 ZNF160 LUZP1 NAB1 STK32B PNCK ZGLP1 KDM3A ZCRB1 MAD2L1 LYRM4 LNX1 IPO7 CNRIP1 KPNA4 IL12RB2 CYRIA TES SEMA3F MFSD11 HMX1 SOX1 AURKB PTGS1 LBH RUNX1T1 CENPH CCDC93 TGDS PRPF38B CBLN3 KPTN CHST2 NXPH4 SAMD4A ACSL1 HBP1 CDC6 KCNF1 STON2 ATF7IP IPO5 ABITRAM AS3MT YBX1 ARHGEF3
